Paper: PMC4819548
Source: Rummagene, which extracts columns of genes from supplementary tables. Genes are given as human symbols even where the study used another organism, and not in the table's order.

Column: 10549_2016_Article_3741.nxml--HUGO
Caption: expressed genes between tumours with bone metastasis and the ones without bone metastasis (Table **2**)  The list of differentially expressed genes in bone metastatic diseaseAPOBEC3BNUP155MFAP3LNIP7C6orf167KCNS1PGBD5STEAP3C16orf61PALM2ATL2SFT2D2NAT1PH-4BBS1
Genes (15): PGBD5 MFAP3L CMC2 BBS1 NAT1 ATL2 P4HTM NUP155 PALM2AKAP2 NIP7 KCNS1 APOBEC3B STEAP3 MMS22L SFT2D2
